Paper: PMC12758606
Source: Rummagene, which extracts columns of genes from supplementary tables. Genes are given as human symbols even where the study used another organism, and not in the table's order.

Column: v1.xml-Table_2-Specificity
Genes (11): SELL IL2 CD19 CD44 CD8A TNF PTPRC IL5 CD4 IL17A IL4
